Gene lists read by software from the paper's tables and supplementary files (Rummagene). Names were converted to human gene symbols, whatever the organism studied; row order is not kept.

Genes (15): DOCK2, CCR7, GRK3, CXCL5, CCR9, VAV3, PARD3, NFKBIA, CXCL1, CXCL3, JAK3, SOS1, AKT2, CCR10, CCL28
Column: ndt-14-3393.nxml--Gene_symbol
Caption: Tables 2 and **3**  Members of the gene set in the chemokine signaling pathwayIL-8CXCL1CXCL5CXCL3PARD3DOCK2CCR10SOS1NFKBIAVAV3AKT2JAK3CCR9CCR7ADRBK2CCL28

Paper: PMC6298395
